Paper: PMC12678925
Gene lists read by software from the paper's tables and supplementary files (Rummagene). Names were converted to human gene symbols, whatever the organism studied; row order is not kept.

Column: wjg-31-44-112524.nxml-Table_3-Gene
Genes (41): APC, ASXL1, AXIN2, BAX, BLM, BRAF, BRCA1, BRCA2, CDH1, CEBPA, CHEK2, CREBBP, EGFR, EP300, ERBB2, ERCC5, FBXW7, FGFR1, FGFR3, FLT4, IDH1, IDH2, JAK2, JAK3, KIT, KRAS, MLH1, MLH3, MSH3, MSH6, NRAS, PALB2, PIK3CA, PIK3R1, PMS2, POLD1, POLD3, PTEN, RET, SMAD4, TGFBR2
